Paper: PMC9222274
Gene lists read by software from the paper's tables and supplementary files (Rummagene). Names were converted to human gene symbols, whatever the organism studied; row order is not kept.

Column: genes-13-00965.nxml--Gene_1
Caption: Other differentially expressed genes are listed in Table 3 and **Table 4**  Other major differentially expressed genes in hypothalamus (G2, G4, and G6 = 6-month-old, 18-month-old, and 30-month-old Angus cattle hypothalamus)RORBPCP4LOC101904985SYNJ2KCNK3KCNF1TBR1NKAIN3NPPBPLCH2GABRDDMKNNOGKCNAB3PCP4L1ANKRD29LOC101906058NHSL2SLC9A7BMP8BCSMD2SHISA8CPLX1HSPB7CHRNA2ORM1VSIG10SOX4RLFAGO3CENPAZNF282
Genes (9): AGO3 CENPA HSPB7 NOG ORM1 PTK2B RLF TBR1 ZNF282

Column: genes-13-00965.nxml--Gene_Name
Genes (30): AGO3 ANKRD29 BMP8B CENPA CHRNA2 CPLX1 CSMD2 DMKN GABRD HSPB7 KCNAB3 KCNF1 KCNK3 NHSL2 NKAIN3 NOG NPPB ORM1 PCP4 PCP4L1 PLCH2 RLF RORB SHISA8 SLC9A7 SOX4 SYNJ2 TBR1 VSIG10 ZNF282
